Paper: PMC4605898
Source: Rummagene, which extracts columns of genes from supplementary tables. Genes are given as human symbols even where the study used another organism, and not in the table's order.

Column: v1.xml--Gene
Genes (11): CD68, IL6, CD36, CD209, CD163, CCL13, GAPDH, IL1B, MRC1, TNF, CCR7
